Gene lists read by software from the paper's tables and supplementary files (Rummagene). Names were converted to human gene symbols, whatever the organism studied; row order is not kept.

Genes (1637): MYO1E, TUBA1C, NMU, HABP2, PTPN22, MAD2L1, CXCL5, FLNB, UBE2D1, GNPNAT1, PKM, TNNI1, STXBP5, GLMN, FHL2, MPP7, RRM2, FUT1, RAET1L, SLC34A1, PDPN, TYMP, PSTPIP2, F11R, ZNF878, GEMIN7, GBP6, ITGB6, RPS6KA4, DSP, SOX15, IL36RN, TOP2A, SMYD2, CDCA5, FAM111B, CDH3, CDA, OSM, GPRC5A, LRATD1, ANXA8, TBC1D3L, RELCH, CAPNS2, FBXO46, LEMD1, EIF5AL1, FABP5, RGS4, CEP76, RELL2, HRAS, TYMS, IFNE, DOCK6, HIGD1A, HRNR, SKA1, CPS1, TCN1, PABPC1, TMOD3, POP1, MAP2, LIPG, RNF141, ANXA1, PAQR5, OASL, YWHAZ, TUT7, HBEGF, ANXA3, PELI1, CLMB, NTRK1, MACROH2A1, PLA2G2F, MYOM3, S100A11, STON2, AQP3, DERL3, CYP3A5, CLCN3, EGLN3, INCENP, BUB1B, GEN1, KRT6B, CDC6, RUNDC3A, RIOK3, SLC25A24, HSPA6, KCTD5, KLK13, TRIM7, CDCA8, MYH7, XDH, DCBLD1, KIF4A, MROH6, PYCARD, KCTD1, CPNE5, FBXW10B, MARVELD2, SULT2B1, KCTD4, MYBL2, CTSB, NAA15, LYLDT1, ATP2C2, CD2AP, TPBG, STK17A, VDAC2, RHCG, DGKA, CSTA, SERPINC1, FAM110C, LMNTD2, ACOT11, FBXO22, ZYG11A, TMEM184A, SACK1G, ASCL2, GRHL3, DNA2, INA, TRIM62, ALDH4A1, AKR1B10, CAPZA1, LGALS9C, LCE2A, ADM, SIRT7, NUF2, GJA3, ODC1, ESCO2, CSTB, BICDL2, CLCA2, COXFA4L2, ZNG1E, HCAR3, PIF1, ZNF562, CCDC85C, MALL, TP53AIP1, SGO2, NHLH2, SMURF1, OXSR1, SKIL, GRM4, SNCB, DEPDC7, RGS12, SLURP1, TWF1, CIB2, IL4R, GINS4, TUBB2A, ACOT7, PIRT, CMTR2, CCNB1, IL36B, THEM5, GPRIN1, TMEM117, SCNN1B, ZBTB32, HOMER1, WNT10A, DIAPH3, QRFPR, PLS3, PCDH7, C6orf132, SLC6A11, TRIML2, MCM4, RRAS2, UBE2C, CHRNA3, TMEM40, SLC16A1, FAM20A, PRELID3B, RDH12, ERO1A, ZBED2, G6PC1, HMOX1, GNRHR, SCNN1A, ERCC6L, GOLGA7B, ITGA2, HSPH1, B3GNT3, SLC38A2, AP1S3, PLA2G4D, TNIP3, EIF4EBP1, ATP12A, PPFIA4, SLC6A14, FAM25G, FBXO45, NRBF2, ZWILCH, NLRX1, UPP1, ALOX12B, FBXO39, WDR44, CDCA2, IL20RB, RPTN, S100A2, RGS14, PRELID1, FANK1, KCNJ15, PKMYT1, ABHD17B, KLHL21, CYSRT1, TXNDC9, DIP2B, UCHL3, EPN3, ENTPD3, RNF11, SPINK13, KDM5B, NDRG4, BDH1, RRM1, EPS8L1, SPRYD7, VLDLR, CTSL, MACO1, LPAR6, PLD2, MAP7, RASSF5, KRT6A, TMEM54, PCDH17, WDHD1, HS3ST3B1, RBBP6, CPEB2, BLNK, HS3ST3A1, TIGAR, ASAH2B, ADAM23, POLE2, IL24, RNF223, RACGAP1, PITX1, CLDN17, HEATR1, CMKLR2, OR51E1, P3H2, MNMIP1, CD38, MYO5A, TENM2, METAP1, CRYBG1, PROK2, GABRQ, KYNU, SMC6, PLBD1, ATP6V1C2, BMP2K, AP4E1, GRHL1, ANK3, CNTNAP2, SMPD2, ACP3, ADAMTS6, PBK, ADGRL2, DEPDC1B, RLIG1, UNC93A, ANKRD31, DQX1, ANO9, TEX101, SCNN1D, DAPP1, CD274, KCP, GSDME, WNK1, CDKN2B, RIMS3, SPRR2F, RAN, ULK1, GYS1, KCNK10, ZSCAN31, TRIM29, SDS, SDR9C7, PLOD2, ATP6V1D, CENPE, FUT6, ELAVL2, ADAP2, CIP2A, LY6D, ORC1, PTK6, SERPINB3, KIF18B, OSBPL6, SERPINB9, CTPS1, MMP12, EDN2, BHLHE40, CLIC3, SH2D2A, DLGAP5, GLO1, GOLGA8A, IRF6, GINS2, B3GNT4, TOM1L1, ANLN, KAZN, HAMP, CAPN12, RNF225, HOXA1, PUS7, COL17A1, MINK1, NIPAL4, CLIP1, SPACA9, HIP1R, GPAT3, FLRT3, KLK11, DEFB103A, CA9, LPAR3, SERPINB8, SLC26A9, S100A7, KIFC2, HJURP, CDCA3, BMP2, LY6G6C, SFTPA1, ARG1, ABLIM1, KIFC1, PCSK6, SPRR1A, GM2A, PAEP, ALOX12, MAP2K4, CALML5, UPK1A, STAP2, SDCBP2, WNT7B, ABCG4, COXFA4L3, AP2S1, ESM1, GRPEL2, CCNB2, CWH43, ISG20, BTG3, SMCO2, HMMR, PDK1, ORMDL2, P2RY2, FERMT1, CCT5, ARL4D, ARL14, KLF5, SEMA7A, KLK5, KLK12, IGSF22, TMCC3, MAPK6, GDPD3, LOC122455342, IL13RA1, ZNF416, MMP3, S100A7A, NAGS, CELSR1, COMTD1, EXO1, TDRP, GATB, CXCL13, EPO, KLK10, PLK2, CALN1, TMEM79, ZDHHC13, SHCBP1, ADGRF4, CYP27C1, SERPINB12, MREG, JAG1, ANKRD29, KLK6, PLK1, TP63, TMC6, CHMP4C, IDE, OCIAD2, PRDM1, ENDOD1, SLC2A9, VSIG10L, SLC39A2, TFAP2A, GJB6, CYP2E1, H2BC9, CRYBG2, KDM7A, HAL, SPAG5, ZNF367, FOSL1, FHDC1, CYB5R2, AIM2, JPT2, SLC7A5, BRIP1, DENND1B, LMOD2, WDR62, C6orf141, SALL1, NEU2, DUOX2, WFDC5, LCE2D, SLN, GPR87, SPMIP8, DSC2, NIBAN2, HIF1A, CHORDC1, KTN1, VGLL1, IL20, LRRC8A, UBE2Q2, CBLC, ULBP3, LYPLA1, KCNG1, TNFAIP1, KRTDAP, HSPA14, TBC1D2, SDR16C5, MZB1, NUDT8, S100A16, RIPK4, SBSN, RNF145, PLD1, CDC25A, MYO1H, IL1RAP, SHOC1, GPCPD1, B3GNT5, RAPGEF5, NUP62CL, NOL3, PGAM5, SLAMF7, KRT17, RBM41, RPL17, STX19, TRIP13, VPS4B, STARD10, ALS2CL, LRP8, BMP8A, PGLYRP4, SELENOI, SFTPD, SYTL1, RNF39, ATP10B, TENM3, MYO6, SPINK9, CARMIL3, PTAFR, BMAL2, RASSF7, HMGB3, TNFRSF10A, SEC14L2, CXCL17, RAB38, DEFB1, ASPM, ZNF655, MYZAP, PLA2G4F, SPINK5, FAM162A, UBE2T, ARHGEF5, MLIP, PDE10A, TRIM16, PTTG1, SPRR1B, TMC1, AJAP1, PPL, KIF23, ARAP2, EVPLL, C7orf57, NEFL, RAB5A, HEPHL1, TRIM59, KBTBD8, TMEM92, FGFBP1, TMEM51, DEFB4B, IL36G, ZNF165, SDC1, NFE2L2, CD164L2, STRN, LCORL, QSOX1, KLHL18, SLC16A9, VPS13A, HACD1, NOD2, RAP2B, C12orf56, IL38, SLC6A9, KIF20A, CCNE2, FGD6, GJB2, VSIG1, ACRV1, CCK, TROAP, RHBDF2, GRB7, SLURP2, SLCO4A1, IGSF3, PIP5KL1, CDCP1, HMGA2, GRIP1, LCE3A, KRT24, WNT3, MKI67, S100A12, MYL2, DENR, TENT5B, GID8, HOPX, ANKRD9, GOLGA6L9, EPS8L2, FOXE1, ABTB3, EIF4A3, TMPRSS11A, USP2, HTR3A, RABIF, KRT6C, TMEM217, HPSE, SPRR2B, MCM10, SMPD3, PSG9, NDFIP2, NDRG1, MAB21L4, EZH2, PITPNM3, KLC3, WNT5A, ZP4, PNP, EPHA1, ATP11B, LGALSL, TACSTD2, MARK3, NIPAL1, TOLLIP, MSX2, UCK2, OVOL1, TTK, ADSS1, FAT2, STK26, BMPR1B, PIM1, B4GALNT3, CENPI, TPMT, KPNA2, TRAF3IP2, DGKH, CKAP2, PTCHD4, GNAI1, KLHL41, SCO2, RDH8, DENND2C, MAL, ATAD2, KRT9, ESRP2, ARSJ, KCMF1, SLC25A13, CDK1, PDSS1, TDG, PANX1, PLA2G3, RNF19B, NAA20, ZNF185, EDDM13, KISS1R, CAMSAP1, NPEPPS, IL36R, KLK7, TNFRSF13B, CLEC5A, MARK1, KREMEN2, RHOV, KIF15, TNNT2, SERPINB2, SLPI, PLIN3, LGALS9B, LAMA3, CDYL2, FAM43A, GCNT4, ACP7, CDSN, HAP1, CIMAP2, SAT1, ZNF860, EIF6, HTR7, DYNLT3, EHF, VWA3A, ARPC5L, GPX2, VAX1, RAB18, FCRL2, LRRC20, KCTD11, ERI2, LAMC2, RNF217, EREG, SMC4, TOP1, PPP2R2A, DUOXA1, CENPN, TAF1B, SRPK1, SERPINB1, FCGR3A, IQGAP3, RPS6KB2, SHROOM2, HES5, RAET1G, CASP14, WDR53, SLC6A15, FZD10, SACK1H, NKX2-8, LTB4R, MFSD2B, SERPINB4, FAM110A, CDK7, CCL20, NKAIN1, RGS20, CNOT6, IGFL1, IL11, IGFN1, SOX21, CHST1, GPR157, CDC42SE1, NKX6-2, PPP4R1, LYPD3, CEACAM19, GPSM2, CSF2, ULBP2, TNFRSF21, MEAK7, CHST2, FAM25C, NGF, HMGA1, AURKB, SEMA4B, ELMO3, MDFI, STXBP2, MOSPD1, GIPC1, MFN1, ABCA12, TUBB6, CPA6, TXNDC17, ADAMTS14, PCSK9, TP53I3, LARGE2, NCCRP1, METTL8, KIF18A, REEP4, UBLCP1, NELL2, TMEM132A, CALM1, ENPEP, HSPB1, KRT13, CACNA1B, TGM1, SEMA3F, ZNF750, BRINP1, CYP4F11, RAB25, SOWAHC, PTHLH, SACK1C, PROC, DSG1, MS4A1, SPRED3, CEP170B, ARPC2, FAM89A, SLC47A2, KRT78, TGFA, BNC1, SERPINB5, BCL2L10, DAPL1, PSRC1, POU5F1, F2RL1, MAP3K9, DPF1, SPC25, ELF3, CHRNA9, XRCC4, PRSS3, CES2, CCNA2, EPHA2, SNX10, IER3, ZNF598, PHLDA2, GSTA4, PAX5, ELL2, IL1A, PROM2, CBX2, SGIP1, MTCL1, KCNK1, CENPA, LCE3E, STAM, FLG, MICALL1, BPIFC, RNF149, DNAJB6, CCNJL, CNKSR1, UBA6, DAAM1, TMPRSS11B, CENPF, RAB5IF, TEAD3, LAD1, SLC35A4, ALDH1A3, SNAI2, TOR4A, NBEAL2, DDIAS, AMD1, HASPIN, CDC20, CLSPN, SMIM5, PDCD6, SKA3, PI3, KANK1, MPZL2, CSRP2, CDCA7, GPR68, PLAC8, CENPP, GNA15, NOCT, LIG4, MPZL3, RAB24, JUP, UBQLN2, DCUN1D5, ZNF681, FANCA, PGK1, FFAR2, SPRR2D, JPT1, VAMP8, WFDC12, SMIM30, FCRL5, GDA, PRR11, PHLDB3, MPHOSPH6, KCNK12, S100A8, OLR1, KIF11, KRT1, EZR, PRMT3, FANCE, BNIP3L, CXADR, KRT37, CLEC7A, OTOP3, TUBG1, MED31, TRPC4, UCN2, STX1A, GALNT6, AMMECR1, NCAPH, CTAGE8, LIMK2, SERPINA10, CA2, CTSV, PERP, CYCS, LCE3C, APOBEC3A, TEDC2, NEK2, PGF, UBE2G1, MARVELD3, ZNF426, GGH, FANCD2, SLC4A8, TMPRSS4, NEIL3, SQLE, KDM1B, PCDHGA10, LMNB1, LAMP5, MMP1, FANCB, UGCG, PSMG1, SLC5A10, CORO2A, HECTD1, CSRP3, LRAT, MARCHF7, SPRR2A, DNAJB1, SPINK6, MAB21L3, ANKRD18B, PSG4, IVL, DLX5, GDNF, GFOD2, ARRDC4, SACK1A, NUAK2, PCLAF, SYNPO2L, CDC45, FAM124B, SIGLEC9, AMN, TUBA4A, MTMR1, APOBEC3B, INHBA, DMKN, ST8SIA2, HOMER2, H2AC6, CDC7, ADK, YOD1, ELOVL7, SPRR3, TMEM171, COL22A1, KIAA1549L, BSPRY, POLR3G, TMEM278, PIWIL1, NECTIN1, USP15, SERBP1, CASP4, STARD4, PNPLA1, DUSP9, BDKRB2, SSX2IP, GPR15LG, SLC4A7, GSTP1, VSNL1, LIN9, UHRF1, VMP1, SACK1D, PTPRZ1, LNX2, CNN2, ABI1, RDH16, CD24, FOXN1, DNMT3B, PSORS1C1, CTAGE4, YES1, TMEM165, MALT1, PFKFB2, FOXM1, PLA2G4E, SLC13A5, PIMREG, ERVMER34-1, BTG1, SLC7A11, SPIN4, IL1RN, S100P, DYNLL1, AREG, DHX32, USP43, SUB1, ALOXE3, MAP3K5, KRT14, KRT5, JARID2, DUSP7, SERINC2, SLK, EPB41L5, GTSE1, CD300LF, CNGB1, MYF6, SPRR2E, SCNN1G, RTKN2, MYPN, TTPAL, PLCD4, GLTPD2, FBXL16, RABGEF1, DMRTA1, TMPRSS13, ZNF431, SAMD9, CAPN14, LMO7, MCHR1, EIF4G2, SPC24, PKP1, GINS3, XKRX, JMY, MBD2, EIF3J, TNNT1, CRLF3, SPINK7, ZNF710, WNT4, FBXO5, SNAP25, MIMS1, PLP2, ARG2, IZUMO4, DRC11, EPB41L3, NABP1, NUDT15, EIF2B2, ANGPTL4, ORC6, PDCD10, SLC5A1, TUBB3, ECT2, RNF222, KIF20B, CORO6, WDR43, N4BP1, LIPK, ATRNL1, TMPRSS11D, SLC35F5, INAVA, PI15, FUT3, SERPINB7, LANCL3, TDO2, KIFC3, E2F2, CYB5R4, USP6NL, IGFBP2, NCAPG, HOOK1, CD177, ACTR3C, COL7A1, PRSS8, RNASE7, SMOX, IL1B, SLC38A4, GJA1, GLRX3, UPK1B, MMP13, NSG1, B3GNT8, RAD54L, CDIN1, SH3GL3, ANGPT2, P2RY1, CREG2, RPL22L1, KRT3, FCRLA, MKNK2, ABCG1, LRRC39, IFNLR1, SST, GSDMC, FSCN1, ZNF770, FCHSD1, TET3, WDR91, VEGFA, ALDH3A1, TUFT1, IL12RB2, TK1, DUSP14, NPTX1, PRSS27, CTAGE15, FZD6, CLTB, HSPA4L, MTFR2, SALL4, HPRT1, NDC80, RBP1, GPR78, NKPD1, NWD2, CDCA4, TH, SPTSSA, DTL, H2BC26, TRAPPC6B, ADH7, HAS3, SIPA1L2, PRKCQ, SEZ6L2, CDH1, SPP1, PRSS22, LIPN, ATP10D, UBASH3B, RAET1E, MCF2L2, BEND3, FCRLB, DEPDC1, FAM25A, APLF, XPR1, DSC3, KLK14, HCAR2, HSD17B1, PDZK1IP1, ADGRE1, TPD52, FIGNL1, LAMP3, CCDC120, CSNK1A1, GJB5, TMTC3, PGLYRP3, EPOP, TSC22D2, GNG4, PRKCI, SYTL5, GABRE, ZDHHC21, S100A14, RCOR1, CENPU, CRB3, ZNRF2, POU3F1, CDC25C, TMEM154, RHBDL2, NEFM, PPP1R14C, PXDNL, KRT80, TPX2, PAQR6, LYPD5, HS3ST1, SOX7, COMMD8, CRNN, DKK4, SLC16A6, MMP10, ZC3H12A, PYGL, LPIN3, C11orf91, TNNI3, RAB3D, EIF4E, HES2, BZW1, TREX2, IPPK, DBF4, SPHK1, SEMA4D, LCE1F, GPR84, FGD2, TTC39A, KNL1, ARHGAP27, TREM1, TMEM45B, HPDL, RAD51AP1, GIPR, CDH26, UBE2N, ARTN, SPNS2, XRCC2, SLC22A23, FBLIM1, BLOC1S2, RAB11A, PFKP, BLZF1, ANKLE2, EME1, TLR10, COL4A2, RGS17, POLQ, CELSR2, RDH13, INTS13, PGM2, CDS1, RNF224, BTAF1, KRT16, ST6GALNAC1, BICD2, CARD14, CBARP, BBOX1, LCE3D, GLTP, SH2D5, C2CD4A, ENKUR, AURKA, COL4A1, GALNT3, F12, SERPINB13, ZSWIM6, TNFRSF13C, AFAP1L2, PAICS, SCN8A, KPNA7, STEAP1B, CCN6, PKP3, PGAM1, PIGA, LCMT1, SFN, CTNNBIP1, ADAM8, YWHAQ, FUT2, PRPF40A, TMEM163, CKS2, PPIF, CDK5R1, KNDC1, MYBPHL, E2F8, ZNF215, MYD88, OSBPL3, SPINT2, ZMAT5, NECTIN4, MED18, GTPBP2, CPA4, CENPW, KIF14, PARD6G, H2AX, NETO2, SLC7A1, BORA, RAB10, CXCL8, LCE2C, ZWINT, ASPG, MXD1, APLN, ITSN2, BIRC5, DLX1, TNFRSF12A, SPAG17, PTBP3, CHAC1, PGBD5, ANXA8L1, BDKRB1, EPHX3, GSKIP, FXYD3, RHOD, IL23A, C21orf91, PSAT1, DEFB4A, CENPM, CENPK, IGF2BP2, PRICKLE3, PPP2R2C, ITGA3, MARCKSL1, KCNS1, ESYT3, RCC2, BNIPL, ARL5B, SPRY4, ATP1B3, BAK1, KLK8, ITGA6, FBXO27, SH2D3A, FANCI, ARL8B, CITED4, CEP55, OGDHL, MYLK2, KIF24, MST1R, PPP1R13L, KPRP, LPAR5, CRYBA2, MYO1B, HMOX2, SLC22A15, SERPINB10, CXCL6, SMIM39, BLACAT1, KATNBL1, S100A9, CRCT1, CDYL, ADGRF1, PLXNB1, KCTD15, WDFY2, DSG3, UBE2V2, TXN, TICRR, BLM, SAMD10, SLCO2A1, PLCD1, ARLN, NDEL1, RAPGEFL1, C6orf15, GNAI3, THOC3, DUOXA2, CFAP20DC, GALNT14, NIP7, LOXL2, SMAGP, ENAH, SLC39A6, FGF11, RAPGEF4, SNX16, TCAF2, FAM135A, TTC9, NT5C3A, SMAP1, PRRG4, AKR1B15, ATG9B, DBNDD1, CLCN1, PAWR, SLC20A2, EEF1A2, CHEK1, LAMB3, PI4K2B, SMCO1, GINS1, ZNF706, ADIPOR1, PPP2R3A, EPGN, AUNIP, MMADHC, IL19, CA12, AFG2B, LRRC8B, RASGRP1, PTS, CCAR1, CFAP251, CKAP2L, NLRP2, CYP27B1, POU2AF1, SPRR2G, DUOX1, HELLS, F3, ACTR3, SACK1F, SACK1B, WSB1, ULK3, BUB1, H2BC8, PROSER2, PFKFB4, ANKEF1, MRPL13, EVPL, CALML3, WNT7A, E2F7, MBOAT2, TSLP, PLEK2, CARHSP1, FHIP1A, PARD6B, LMTK3, GRIN3B, MYL1, OTOP2, ASF1B, NRARP, BFSP1, RALGPS2, CNFN, TACC3, PPP4R4, AJUBA, CHAC2, TAF13, PPARD, IL36A, MYCBPAP, TM4SF1, METTL9, RNF169, TIAM1, TRPV3, ESPL1, FAT1, KIF2C, MYCL, ESRP1, CD79A, LILRB1, PALB2, MIXL1, LIPM, PLA2G4B, TIMELESS, PTK7, PLEKHN1, FJX1, TBX4, SLC28A3, SLC11A1, DDX21, ZFP42, STIL, BNIP3, IMPA2, CDC25B, TMC7, LDHA, STRIP2, DYNAP, HLA-G, FCHO2, USH1G, POLB, MAL2, GSDMA, DNAH3, IFFO2, RAD51, FCMR, H2BC5, DSC1, A2ML1, LIMA1, TFAP2E, DHRS1, CCNE1, PROB1, STYK1, NRIP1, TTC22, CERS3, ENTPD7, MELK, GBP5, DOCK3, SGO1, HK2, HTATIP2, INKA1, PATJ, ST14, SH3RF2, PLK4, PTPRN, MAPK13, YBX3, PTGS1, LCN2, CXCR1, S1PR5, ARHGAP11A, VRK2, MAST4, ABHD17C, ANKRD37, LTB4R2, CYP4F22, SLC2A1, ARHGEF4, AMPD3, IRAK2
Column: DataSheet4.xlsx-Up_skin-ensembl_ID

Genes (1637): PIF1, CYSRT1, GPRIN1, NUAK2, FOXM1, CDIN1, FUT3, ZNF215, RHBDF2, PTPRZ1, PTCHD4, MAP2, ABCA12, RGS14, ULBP2, RPTN, ZYG11A, C6orf132, WNT4, RAB25, IL36B, KDM1B, IGSF3, TREX2, DUOX2, CCDC85C, GBP5, DUSP9, KRT6C, ABLIM1, PKM, S100P, VWA3A, HTATIP2, WFDC12, SERPINA10, SGIP1, QRFPR, IGFBP2, ZNRF2, POP1, ESRP2, FOSL1, H2BC5, C6orf15, TRAF3IP2, PCLAF, TPBG, S100A8, SIGLEC9, REEP4, CD300LF, DBNDD1, HMGA1, EDN2, NPTX1, KCTD5, LMTK3, CTSV, KYNU, SPP1, CDS1, TUBB3, SLC22A15, TP53AIP1, KIF18B, NFE2L2, ARL8B, SCO2, SULT2B1, TIAM1, GGH, PROB1, RHOV, RDH13, CDCA8, PLK2, FOXE1, SLC6A15, WDR91, ZSCAN31, SEMA7A, SLC7A5, HIGD1A, PRSS3, H2AC6, GIPC1, EIF5AL1, PCDH7, CMTR2, S100A16, BRINP1, CPEB2, GSDMC, SERPINB13, SPRED3, CDK7, NIPAL1, MYCBPAP, PNP, CEP55, HMMR, MEAK7, CDH1, CORO6, CDC20, INTS13, GJB5, CLCN3, LY6D, HBEGF, H2BC9, CENPA, CEP170B, HSPB1, SPRR2G, FHL2, TIGAR, PAK6, ZWINT, SYTL5, STX19, TMEM92, SLURP2, TMOD3, ATP1B3, TMEM163, HIF1A, MAP3K5, SPAG5, LIG4, AFAP1L2, STON2, MAL, CYP27C1, S100A7, SMPD3, CSTB, SLC38A4, SLC2A1, MYL1, SUB1, ASPG, SPINK7, RNF222, GRHL3, ZP4, ANKRD37, PSRC1, TRIM7, TMC6, VMP1, ULK3, NRBF2, TNNT1, PNPLA1, ARPC5L, COXFA4L3, BUB1B, CENPE, ZNF165, IVL, PIMREG, CDC25B, SLC13A5, ABHD17C, CNGB1, ENKUR, IL13RA1, SMPD2, NIP7, HSPH1, PCDH17, RASGRP1, RAB11A, EZR, CDCP1, METTL8, CLIC3, SPRR1A, UPK1A, PRRG4, PANX1, LPAR3, IL4R, DSG1, IL38, VDAC2, FUT2, KCNK1, KRT9, CYP4F22, PAX5, CARHSP1, CITED4, MYF6, HS3ST1, TENM2, FCMR, DOCK3, HMOX1, NKPD1, C12orf56, RAD54L, EGLN3, TRIML2, SPINK6, SLC16A6, CACNA1B, HSD17B1, TICRR, APOBEC3A, KCNJ15, KLK7, PDPN, IQGAP3, BTAF1, MARVELD2, HASPIN, ARLN, HAMP, MNMIP1, ARPC2, DLX1, IL23A, TDRP, YES1, LCORL, ZC3H12A, CDC25A, CXCL8, GRIN3B, CALN1, MBOAT2, IPPK, PI3, NEFL, TRAPPC6B, IFNE, RELL2, PPP4R1, OGDHL, SMURF1, SPRR2D, CCNB1, RAB18, RDH12, TET3, CENPW, JAG1, TMEM51, JMY, ANLN, HSPA4L, NWD2, STRIP2, PHLDB3, ARHGEF5, MARVELD3, GPAT3, DENND2C, FGFBP1, MARK3, FAM124B, SMCO2, GABRQ, RIPK4, UBE2V2, ANKLE2, DNAJB1, GPR157, GM2A, WDR44, TOLLIP, C2CD4A, DNMT3B, FLG, ADK, KIF4A, LIPM, TMEM79, PI4K2B, RHOD, ZNF185, KDM5B, MTMR1, CBX2, CD24, KATNBL1, MPP7, FLRT3, PYGL, FCRL2, TMTC3, ORC6, EPS8L2, TFAP2E, PIM1, NKAIN1, SMC6, UGCG, DENND1B, LIPK, SLC7A1, CDC7, RBM41, LIPG, LRAT, TSC22D2, UPP1, CFAP20DC, PDK1, KREMEN2, SAMD9, SERPINB2, FFAR2, GPX2, TNFRSF13C, PRKCQ, GOLGA8A, SST, TUBA1C, HEPHL1, AJAP1, RDH16, GALNT3, MED18, GID8, NDC80, VPS4B, BRIP1, PLIN3, HSPA6, FXYD3, UBE2D1, SLC5A1, DCUN1D5, SLC39A6, CDC42SE1, ATP10B, RNF11, TNFRSF13B, MYO1B, BORA, RAD51AP1, PROM2, SOWAHC, MED31, ARRDC4, GALNT14, DEPDC1, COL7A1, FAM43A, SPHK1, FJX1, LMOD2, ADAMTS14, MPHOSPH6, SERPINB10, RGS4, SLC25A13, RPL22L1, KRT78, SPINK13, FAM162A, FERMT1, ISG20, ABTB3, WNT7B, SPINK5, NLRX1, CYB5R4, PAWR, EME1, BPIFC, MYO6, PTPRN, SH3RF2, NOD2, AURKB, CCNE2, TMC7, CARMIL3, UCK2, KCTD15, ASAH2B, IFNLR1, ADAP2, TRPV3, GSTA4, SNCB, UCHL3, GNG4, PLA2G4D, SPACA9, EIF3J, CALML5, FCRLB, STYK1, DHX32, BMPR1B, LYLDT1, ZNF562, ADGRF4, GINS1, CD274, VPS13A, BDKRB2, CCL20, TNIP3, STRN, F2RL1, SMCO1, GINS4, PDCD10, DHRS1, ERO1A, ASPM, ANXA8, TMEM117, S100A7A, CA2, ELOVL7, SDR9C7, WDR53, CPA6, AFG2B, PLA2G4E, NCAPH, APLN, ARG1, SYNPO2L, XRCC2, FBXO22, GNPNAT1, PIGA, SERPINB8, ADSS1, ATP6V1C2, BDH1, PIWIL1, ALOX12B, TM4SF1, VEGFA, RAP2B, NKX2-8, SEZ6L2, KCNK10, GJA3, RNF145, SLC2A9, FAT1, MAB21L4, HMGA2, HRNR, RAET1L, KPNA2, ANKRD29, NDRG1, ENDOD1, ARL5B, PAEP, YBX3, GLTP, VSNL1, GNA15, CAMSAP1, SPRR2F, IL20, ABHD17B, BTG3, OTOP3, PUS7, ZNF598, CXCL5, HAP1, HAS3, OCIAD2, MARCHF7, GOLGA6L9, GDPD3, DTL, TNNI1, NABP1, EPHA2, EIF4EBP1, RPL17, TPX2, NPEPPS, PFKFB4, ZSWIM6, APOBEC3B, ARHGAP11A, RAPGEFL1, PXDNL, CMKLR2, SRPK1, DAPP1, KIF11, TUBB6, MMP13, PABPC1, POU2AF1, MAST4, MKNK2, MDFI, SACK1C, HPDL, FAM25C, BLM, KLK12, ATP12A, RAB3D, RRAS2, LANCL3, GNRHR, RNASE7, PLEK2, PSAT1, NDEL1, GINS2, MLIP, SLC7A11, CDCA3, SYTL1, ELAVL2, EPB41L5, LY6G6C, DSC2, PTTG1, H2BC8, RNF149, TMEM154, WNT10A, DMKN, EPN3, CES2, CTAGE4, FLNB, NIPAL4, RAB24, MYH7, AP4E1, SLC6A11, TMPRSS11D, CCT5, IL36G, EPS8L1, ZBTB32, ZNF860, LIMA1, SMIM39, HOMER1, LOXL2, NUF2, HOMER2, NUDT15, EEF1A2, STXBP2, G6PC1, SLC38A2, KLK14, CNFN, LTB4R2, ULK1, SLC16A1, CPNE5, KANK1, SMAGP, HABP2, CDYL, HS3ST3A1, ACP7, KRT37, LCMT1, KRT13, MCM4, SH2D5, MAD2L1, EPB41L3, STEAP1B, NCCRP1, TGFA, FBXO5, KISS1R, PLA2G2F, IL12RB2, UBE2N, STAP2, CAPN12, MACROH2A1, RBBP6, OVOL1, POLE2, USP15, KRT3, ANK3, ZNF426, CWH43, CRYBA2, ERI2, LRRC39, NECTIN4, CSF2, RTKN2, FAM135A, MST1R, MMP1, MXD1, RALGPS2, ADAMTS6, PATJ, LCN2, DEPDC7, MFSD2B, NRARP, JARID2, COL4A2, NUP62CL, IMPA2, PGAM1, TBC1D2, SERPINB7, TNNI3, GNAI3, PFKFB2, SLC22A23, LILRB1, MYD88, RASSF5, BMP2K, ADGRL2, STX1A, PKP1, KIF2C, CSTA, MMP12, GTPBP2, PARD6B, KRT17, DEFB103A, IGSF22, LPAR6, UHRF1, C7orf57, LGALS9C, CRB3, TREM1, TP63, RCC2, CTNNBIP1, GRB7, HMGB3, ADM, PGAM5, TACC3, CDK5R1, SELENOI, UBE2T, CRYBG1, ARL4D, ALDH4A1, PPP2R3A, LCE2A, PLEKHN1, ZNF655, TIMELESS, FBXO46, FZD6, STK26, KCTD11, ZNF750, GTSE1, PRSS8, SPRR3, SLC20A2, POLR3G, SDC1, EIF2B2, SERPINB4, PRSS27, GSDMA, CDCA5, RUNDC3A, GFOD2, EIF4G2, WNK1, SACK1H, ZWILCH, CHMP4C, IGFN1, HCAR2, ANXA8L1, DUSP7, MRPL13, PLK1, CD177, DGKH, FCRL5, SMIM5, EPHX3, PTPN22, CYB5R2, DNA2, PLP2, RAN, DSC1, NAA15, SMIM30, DPF1, KCP, WDR62, DDIAS, EPO, PGM2, NDFIP2, MOSPD1, C6orf141, GINS3, PPFIA4, MMP3, MREG, PAQR5, UBQLN2, NOCT, CEACAM19, MAL2, CD164L2, TP53I3, FCRLA, AMN, LTB4R, HCAR3, GRM4, SLC5A10, OSM, BUB1, FHIP1A, KRT5, DOCK6, ACRV1, LYPD5, ANXA1, ERVMER34-1, CHORDC1, TBX4, DAAM1, CYP27B1, DGKA, SLN, VRK2, LAMC2, ABCG4, MYZAP, PTHLH, INHBA, VSIG10L, SKA1, PLD2, FBXL16, DLGAP5, ATP10D, CALML3, CDA, ARAP2, DSC3, STXBP5, PRR11, KPRP, IDE, S100A11, LMO7, SPAG17, EZH2, FAM25A, HPRT1, RHBDL2, KBTBD8, SPRY4, MARCKSL1, NEK2, CKS2, KPNA7, DENR, HEATR1, CHAC1, FBXO45, CRLF3, PPARD, CLEC5A, MPZL2, NLRP2, TMCC3, NDRG4, MAP7, ESPL1, PRKCI, TRIM16, PTK7, GPCPD1, GRIP1, N4BP1, NEFM, SNX10, ENTPD7, SCNN1B, ZNF416, KNDC1, ATP11B, ADGRE1, KCTD1, TCN1, CD38, EXO1, POU5F1, SHCBP1, RRM2, SACK1A, LAD1, RAET1G, SACK1G, PPP1R14C, GPR84, MIXL1, SAMD10, IL1RAP, UBASH3B, CERS3, AMD1, ESM1, MYO5A, MACO1, PROK2, ERCC6L, COXFA4L2, CCNB2, RNF39, CXCR1, IER3, MELK, KIAA1549L, CENPM, ABI1, PGBD5, ATP2C2, KLK10, TNNT2, B3GNT5, LRATD1, CBARP, USP6NL, MYO1E, ANKEF1, KIFC3, SOX15, SH2D2A, RNF224, STARD4, MYPN, GEN1, SMOX, KCNG1, TRIM29, SHOC1, DCBLD1, SLC4A8, ACOT7, ATRNL1, IL36A, USH1G, ARTN, CENPI, OXSR1, LRRC8A, SOX7, GJA1, MCM10, KRT6A, ACOT11, KTN1, LCE3E, SLC6A9, ARL14, DUOXA1, WNT5A, ZNG1E, ZNF681, TMPRSS13, PTS, CENPP, GLRX3, BDKRB1, HLA-G, DYNLL1, GSDME, EPOP, DMRTA1, MAPK6, ACP3, P2RY1, SLC28A3, FANCE, LIN9, ZNF710, SDR16C5, SPRR2B, EIF4E, FUT6, LYPD3, ELMO3, RRM1, CLMB, KCNS1, NELL2, CXADR, RAPGEF4, SKIL, MKI67, KLF5, SPC24, XRCC4, METTL9, MROH6, UBE2G1, LGALS9B, HMOX2, IFFO2, PRICKLE3, TMC1, DYNAP, SACK1D, RAET1E, RBP1, E2F2, SSX2IP, FBXO27, ATG9B, CNTNAP2, GLMN, WDR43, PROSER2, INAVA, SPNS2, MIMS1, IL36RN, RNF169, SGO2, PFKP, SH2D3A, S100A2, KLHL41, GPR15LG, JUP, TOR4A, XPR1, IL1RN, MALL, DIAPH3, ANKRD31, SPINT2, ARHGEF4, TDO2, VAX1, IGF2BP2, BMP2, MYCL, FCGR3A, SPRYD7, AKR1B10, THEM5, CDCA7, ECT2, CIMAP2, LAMP5, MAPK13, TBC1D3L, TUBA4A, TUFT1, SLK, CREG2, NTRK1, UPK1B, YWHAQ, CXCL17, FANCD2, VAMP8, CTSL, CALM1, TMEM45B, S100A14, SLC34A1, SNX16, CLTB, PHLDA2, KIF23, KNL1, FAM89A, TROAP, BMP8A, FAT2, F11R, TPMT, FABP5, H2AX, TAF1B, SLC6A14, FUT1, SLC16A9, CDSN, COMTD1, PPP1R13L, ST6GALNAC1, HRAS, SIPA1L2, PPP2R2A, MALT1, HOOK1, PTBP3, EPHA1, INKA1, ST8SIA2, S100A12, S1PR5, SERPINB1, PSORS1C1, MMP10, HOXA1, IL19, RGS12, ORC1, THOC3, MMADHC, SCNN1D, NOL3, CIP2A, LAMP3, IRF6, TMEM171, SLCO4A1, RELCH, TUBG1, XKRX, CLIP1, IGFL1, WDFY2, MBD2, PLXNB1, GJB2, LYPLA1, RNF141, GALNT6, LIMK2, JPT2, ZDHHC13, TOM1L1, TLR10, ADH7, SACK1B, CRCT1, HES2, PLBD1, ADIPOR1, TNFRSF12A, STIL, B3GNT4, SLPI, P2RY2, HSPA14, CORO2A, SAT1, SCNN1A, ARSJ, HTR7, CENPK, TRPC4, TAF13, CLDN17, CHRNA9, DYNLT3, PKMYT1, TUBB2A, VSIG1, NECTIN1, ASCL2, LRP8, ALS2CL, CHEK1, LPAR5, AP1S3, PLD1, CKAP2, CDKN2B, FANK1, PGLYRP3, ITGB6, MCF2L2, TMEM132A, CCAR1, EDDM13, MICALL1, ZNF706, CBLC, CCN6, SCNN1G, ZNF431, TK1, SDS, SLC11A1, TCAF2, INCENP, STARD10, CXCL6, OLR1, RACGAP1, TMEM40, NIBAN2, NSG1, ITGA3, RNF225, GCNT4, TMEM184A, TOP2A, PIRT, GSTP1, CHRNA3, SIRT7, WSB1, SQLE, KCMF1, GRPEL2, PDCD6, DEFB4B, CTAGE8, APLF, ASF1B, NCAPG, CEP76, COL17A1, PCDHGA10, IL36R, TGM1, SCN8A, SERPINC1, TPD52, PAQR6, GBP6, SPINK9, CD79A, MYBL2, CPS1, RAB5A, UCN2, TUT7, SFN, AP2S1, PLAC8, LAMB3, WFDC5, BCL2L10, RIOK3, HAL, IL11, HIP1R, MS4A1, DSP, HELLS, KRT16, EIF6, PPP2R2C, ODC1, HTR3A, SPMIP8, SPRR2E, KLHL21, PBK, RPS6KB2, ZNF878, HS3ST3B1, NHLH2, GRHL1, STK17A, C21orf91, LPIN3, CAPZA1, OASL, PLCD1, PCSK6, IL20RB, SPIN4, EPGN, ZBED2, IL24, SMYD2, ITSN2, OSBPL3, SDCBP2, MCHR1, KRT6B, FOXN1, WNT7A, BICD2, CDH26, SLAMF7, CA9, ZFP42, GJB6, SEC14L2, PRMT3, RLIG1, SLURP1, PSMG1, AURKA, KRT1, CSRP2, PRELID3B, FHDC1, KIF20B, AREG, ITGA6, FBXO39, SLC35F5, MFN1, LIPN, LARGE2, KAZN, PLCD4, BNIP3L, PERP, TTPAL, BLNK, PLA2G3, B4GALNT3, TXNDC9, RASSF7, CHAC2, PIP5KL1, ALOX12, ITGA2, PPL, PRELID1, BEND3, FANCA, TMEM54, NBEAL2, TOP1, TRIM62, WDHD1, CDC25C, KLHL18, FAM110C, SLCO2A1, ACTR3C, COL4A1, ANKRD18B, CDC6, LNX2, TENT5B, TDG, RIMS3, RHCG, CYP4F11, SFTPA1, TTK, F3, GLTPD2, DEFB1, TEDC2, AUNIP, SALL1, GPR87, BLZF1, RAD51, DQX1, FAM20A, FAM25G, S100A9, PGLYRP4, ELF3, NGF, H2BC26, KRTDAP, RDH8, UBA6, SKA3, VGLL1, DUOX1, SERPINB9, DNAH3, DUSP14, TH, IRAK2, CNN2, GDA, KIFC2, BNIPL, F12, PROC, MARK1, CDYL2, RNF217, NEIL3, GNAI1, RGS20, SEMA3F, FAM111B, CCNA2, TFAP2A, KCNK12, ANKRD9, SEMA4B, CARD14, RNF223, TSLP, CTSB, ULBP3, BNIP3, UBE2C, QSOX1, POU3F1, MINK1, ESYT3, CFAP251, BICDL2, SH3GL3, DLX5, JPT1, POLQ, WNT3, PLK4, RCOR1, MYOM3, IZUMO4, MPZL3, MAB21L3, DSG3, KRT24, CLEC7A, YOD1, UNC93A, SLC26A9, GLO1, MYL2, HES5, TTC22, CENPF, EVPLL, CELSR2, TXNDC17, LAMA3, GPR68, PTGS1, LCE3D, UBE2Q2, CRYBG2, CDCA2, ENTPD3, TMPRSS11A, SALL4, FSCN1, STAM, CENPU, PKP3, MSX2, TYMP, CXCL13, SERPINB3, ENAH, MAP3K9, KDM7A, PDSS1, GYS1, DRC11, HK2, TMEM217, BHLHE40, LRRC20, IL1B, SPRR1B, ELL2, LCE3C, UBLCP1, POLB, PITX1, SNAI2, LDHA, PSG9, GDNF, COL22A1, GPR78, C11orf91, BSPRY, LMNB1, CENPN, SMAP1, CKAP2L, P3H2, MTFR2, KLK5, OTOP2, PTK6, AMPD3, BTG1, LCE2D, SEMA4D, KLK13, SGO1, GOLGA7B, VLDLR, CCK, NRIP1, ARHGAP27, TYMS, HOPX, KIFC1, PLA2G4B, LMNTD2, CDCA4, XDH, ANGPTL4, KIF18A, KIF14, EVPL, PI15, METAP1, GIPR, NAGS, TNFRSF10A, HACD1, SLC47A2, CTAGE15, FANCB, AKR1B15, PRDM1, GABRE, KLK8, CNOT6, AJUBA, SERPINB12, CDC45, TMPRSS11B, INA, CLCN1, DNAJB6, CCDC120, BMAL2, YWHAZ, PDZK1IP1, DBF4, SLC4A7, MYLK2, FCHO2, CRNN, NAA20, DIP2B, SLC35A4, FBLIM1, ESCO2, BIRC5, TWF1, BAK1, MAP2K4, NEU2, ATP6V1D, ALDH1A3, RAPGEF5, E2F8, CDK1, KLK6, CHST2, CAPN14, SERPINB5, CLCA2, ORMDL2, CA12, CNKSR1, FCHSD1, SOX21, FZD10, PLA2G4F, CSRP3, DUOXA2, NT5C3A, KIF24, MZB1, RAB10, SPC25, PPP4R4, DKK4, RAB5IF, FIGNL1, B3GNT8, FGF11, ENPEP, RPS6KA4, PAICS, BZW1, CPA4, SPTSSA, EREG, COMMD8, KRT80, LCE1F, LGALSL, CCNJL, SNAP25, ACTR3, FGD2, ABCG1, ADGRF1, CASP4, BFSP1, PCSK9, PYCARD, ANO9, ARG2, TACSTD2, FAM110A, CIB2, PARD6G, PTAFR, AMMECR1, CYCS, BNC1, LEMD1, OSBPL6, RGS17, GPRC5A, CTPS1, CDH3, ZDHHC21, ANXA3, BLOC1S2, ADAM8, GATB, PSG4, PDE10A, NKX6-2, NMU, OR51E1, TMEM165, PLS3, TXN, EIF4A3, KCTD4, KIF15, TMPRSS4, AQP3, ESRP1, ALOXE3, LRRC8B, TEX101, CCNE1, IL1A, HJURP, MYO1H, TRIP13, LCE2C, NUDT8, USP43, HECTD1, SPRR2A, CYP3A5, TMEM278, PGK1, PSTPIP2, BLACAT1, PRPF40A, A2ML1, DAPL1, PGF, USP2, ZMAT5, DEPDC1B, CAPNS2, ZNF367, SERBP1, PALB2, BBOX1, KRT14, RABIF, TRIM59, RABGEF1, DERL3, TNFAIP1, GPSM2, PELI1, FGD6, CELSR1, B3GNT3, PLOD2, ZNF770, GEMIN7, MTCL1, ALDH3A1, FBXW10B, TTC39A, PRSS22, TENM3, KLC3, PPIF, TTC9, EHF, AIM2, HPSE, SFTPD, CHST1, CD2AP, KIF20A, CYP2E1, SACK1F, FANCI, SLC39A2, ATAD2, MYBPHL, SHROOM2, ADAM23, ANGPT2, CASP14, KLK11, TNFRSF21, GSKIP, RAB38, SLC25A24, ST14, CSNK1A1, PITPNM3, SERINC2, TEAD3, E2F7, RNF19B, NETO2, DEFB4A, DDX21, SBSN, SMC4, LCE3A, CLSPN
Column: DataSheet4.xlsx-Up_skin-symbol

Paper: PMC12620202 (part 1 of 5)
